Paper: PMC6355916
Gene lists read by software from the paper's tables and supplementary files (Rummagene). Names were converted to human gene symbols, whatever the organism studied; row order is not kept.

Column: 41598_2018_37522_MOESM7_ESM.xls-all_overlaps_Annotation_txt-ENSEMBL
Caption: Supplement for Figure 1 ChIP overlap annotations
Genes (797): SLFN5, COPS7A, KLHL12, HSD17B14, COX4I2, PIKFYVE, KLHDC4, CYTL1, SORBS3, OSBPL8, ZMIZ2, SNX18, CCN5, ZFPM2, CNPY2, PLEKHA7, HIF1A, AGPAT3, WSB1, ARRDC2, NOP56, RMI2, DNAJC8, UBASH3B, ADK, KDM4C, PACSIN2, ABCF1, CUL5, PKP4, TAF1, ADCK1, NBN, PLEKHG3, BRD4, UBC, STX6, LRRFIP1, IRF9, FBXO2, C12orf42, TSKU, DDB1, FMN1, PIM3, LIN54, TNPO2, ADAMTS14, RNF223, PKHD1, ESCO2, NANP, PARVB, ITPKB, EXT1, PDE12, HDLBP, SLC25A36, ISG20, PLA2G6, ODAD3, HRH4, HCN2, IGSF6, VAC14, PRDM2, RAB6B, ARPC5, THEM4, USP48, SEC63, PPT1, SBNO1, EPB41, ASPSCR1, KIF6, UBE2U, PSRC1, MED27, ZFP36L1, PADI2, STXBP1, IGSF5, ST3GAL6, COLEC11, PDIK1L, RRAGB, MCCC1, MAFB, GPR137B, SLC2A12, SEPHS2, RAPGEF2, SLC67A1, OSBPL5, ABCA1, GALNS, TIMP2, CELF5, CDIP1, REV1, CTIF, TMCC3, RERE, MTX3, PRCP, UBAP2, PRCD, PXN, WDSUB1, ODF1, UBE4B, PERM1, TTYH3, UBR2, NEU3, LARGE1, ZNF620, STX7, F7, CSF3R, TBC1D14, ABCB9, KDM6B, HES1, VPS33A, KREMEN2, RNF146, LRGUK, PRKAR1B, ANAPC5, PLXNA1, DNER, SLMAP, MCF2L, NAPA, FAM53B, ACSL3, COLGALT2, RNF220, SPATA12, SNN, DGKG, SPC24, FAF1, SREK1, ZNF644, KREMEN1, SNRPC, BBS9, FYB1, XYLB, BDKRB2, IRF4, IGFBP3, ZNF512, ZNF839, LRATD2, STT3B, LAMA1, POLE4, SPIDR, ACP5, GUF1, NEK2, BCL2L1, C6orf118, RNF13, TEAD1, ARHGAP20, ELAVL3, TSPYL5, SLC27A1, DENND4B, PPP1R3E, TREX2, HAGH, TBC1D17, MRPL40, NSMCE2, KCNA2, ACAD9, RRAGC, FOXC1, TNS3, SRRD, STPG4, PIP4K2A, ZNF622, YY2, CPNE5, MED15, DAAM2, VGLL4, GFOD1, PPCS, SLC35B2, ETS1, HUS1, WDR75, TUBB4A, ARFGEF2, ZCCHC14, CBFA2T2, RSL1D1, TEX44, FBXW11, FN3K, PIP4P1, HEATR1, RGS12, VPS53, SMPD1, COL4A1, IRF2BP2, SYN3, CD22, ERP29, CSDC2, MINAR1, CDC25B, ALX1, TEX26, UBL3, NAGLU, SSPN, CCND1, KAT6A, BMP10, SCAMP3, EIPR1, BLOC1S6, LAMTOR1, LRAT, ABLIM1, BCL6, ZBTB1, ABCC11, LAGE3, QTRT1, CTNND1, TCFL5, RUNX3, CPEB4, UBE2Q1, CUTA, SLC11A2, SLC16A10, TCF7L1, LHFPL2, KIAA0930, CERS4, PLXNA2, FAM229A, ADAMTS17, ASAH1, CCDC43, TOB1, NCOR2, CALR, PPM1H, PPP2R5C, ADGRG1, NARS2, FSCN1, PRKCB, DIPK1C, MAX, ANKLE2, BDH1, DDX55, RFX4, DOLK, ZNF579, JARID2, TDG, FDX2, PDXK, RDH10, SPTBN1, TIMP3, MFSD8, FAHD1, MC1R, IRF2BPL, STKLD1, CEP135, POLR1A, PLA2G1B, CORO1C, ACSBG2, CDK4, JAML, DNPH1, SLC45A2, EIF3B, RIMOC1, MSI2, HEXB, AKAP10, LDB1, CLXN, MORN5, CD44, DHDDS, KDM4B, SLC44A3, PDZD2, BAX, MYO9B, FAM76A, CYP2U1, ACP7, USP9X, TRIM8, RPS9, TBC1D16, LUC7L, GLYR1, NOTUM, ADCY2, CA14, WFDC1, LMNA, ELFN1, HNRNPD, ACTBL2, PSMG4, EFHB, RAD54L2, GAB2, UPP1, ANKRD11, TSLIG1, DCAF13, ZNF507, CTNNB1, EWSR1, LGALS3, SLC23A2, SMCR8, MRPS25, OPN5, CATSPERD, SLC24A5, NEK6, LZTS1, UVSSA, NABP1, CDH4, FSTL4, TOP1, LRMDA, GOLGA7B, MME, GPR31, TBC1D22A, RIPK4, SNX5, M6PR, NDST1, UCN2, CAPN3, TAF6L, MEF2D, CDC7, POLR3C, SPG21, KCNAB2, PABPN1, OSGIN1, MS4A14, GPR84, ALDH1L1, SLC6A4, SEC23IP, ATP6V1C1, PRKCH, CD300LB, NRBP2, NRN1, CEP250, ZNF706, EME1, ESF1, EYA4, AFF4, MBD6, HSBP1L1, ENKUR, ZNRF2, MAD1L1, RAPH1, SMIM24, ZNF549, KATNIP, ARID5B, PIK3CD, SYT5, MTUS1, KAZN, NCK2, NFKBIA, DDX10, ARSG, UQCRC2, ANAPC16, VAT1, IER3, ZNF703, TADA1, C21orf91, MYO10, GTF2B, DYNC1H1, SMAD4, SLC22A16, SLC1A4, C1orf115, PLEKHO2, DVL2, MMS19, WIPI1, SEMA6A, SH3BP2, BLOC1S3, RTTN, LYRM9, TMED10, PPFIBP2, ATP6V0B, MREG, MGA, NR4A3, SRBD1, FAT2, GPR6, GOLGA4, RAD9A, FBXO32, NEURL2, STX4, STAT6, TMCC2, FOXP1, ARPC1B, MAZ, HSD17B6, ATP6V1G1, NIPAL3, CST5, GALNT15, MYRF, UBL4B, MPV17, DUS3L, DDX54, DRD3, SUN5, RPTOR, FGFBP3, LDLRAP1, PODXL2, ADGRF1, APBB3, HMGN2, MGAT5B, CABLES1, ATP6V1A, ZBTB35, TM9SF1, SLC6A15, KLHL22, NTMT1, ZBTB40, NINJ1, HDGFL1, DOHH, SRSF7, PICALM, FNDC1, SLA, PSD2, EPHA5, GDAP2, ARAP1, ALDOA, FAM167B, HBP1, GSDMC, DIDO1, GNS, PHLPP1, RASSF3, GRN, RASA3, CDK20, C1D, HECTD1, JOSD1, C10orf90, SSR3, PREX1, SLC7A5, MRPS15, CSNK1D, ATF1, SPAG9, TNFRSF8, C1GALT1, SPATA2, PWP1, TOM1, CMAS, XYLT1, UVRAG, ACOT11, FAM174C, UTP20, APEX1, BCAS3, COL11A2, NPHP4, GLA, DIPK2B, GZF1, EIF4B, N4BP1, CDYL, RAB11FIP4, SULF1, HPS5, SLC13A3, FAM13A, GDF15, DGLUCY, DCTN4, SLC19A1, SUPT16H, RNF144A, MGST2, DEPDC5, TNFRSF14, IL16, NFIX, ZNF24, CYC1, RMND1, APBB2, REV3L, CNIH3, LRRC58, WBP4, SERPINE2, USP32, RANBP9, EPC1, KAT5, VTCN1, TSN, UPK3A, RAB7A, EMC2, NUDCD3, GSTO1, IL6R, SNX9, MELTF, PKNOX2, SMO, C19orf44, NAGK, ANK2, TACC1, AHCYL2, TBK1, ZC3H11A, OXA1L, MLN, CABIN1, ZNF292, NRXN1, CCNT1, PHGDH, MBP, HEXA, XKR9, FOSL2, AGAP1, RASA2, C19orf47, UROS, EGFR, EPAS1, DYRK1A, CEP295NL, UQCC1, ILRUN, ERP27, DAAM1, CLMN, CREBRF, SLC25A13, AMN, ATP6V1H, ATP6V0D1, ZNF648, CDCA4, BROX, LSM3, SSU72, RAB3GAP2, MICU1, SLC35E4, PPP1R37, HMOX1, PATL1, COA7, SEPTIN9, LAMP1, HSPA9, GAS1, RAPGEF6, SLC36A1, LYZL1, GRB10, APOLD1, RUNX1, ST3GAL2, ST6GALNAC2, HACL2, NAMPT, FTCDNL1, NFATC1, MLANA, AKAP11, ATF4, HPS1, CLIC4, PPP1R36, SLC23A3, PIK3R6, NF1, PPARGC1A, SLC9A8, CAMKK1, SOCS5, ARL14EP, UQCC6, DYM, GABARAP, WDR1, ABCA4, NDE1, TRIP6, CGGBP1, PET117, GIPC1, KLC1, ABCD1, PDE8A, CLTC, THBS2, GART, ABR, ATF7IP, TANGO2, MITF, NEU1, FAM222A, OR7A5, MCRIP1, SIRT1, HNRNPF, SLC33A1, SIRPA, DIP2C, OSBPL1A, SPSB1, HOXC13, EXTL3, PMEL, NEDD4L, KIT, SPNS1, KCNIP3, UBE2D4, PNLIPRP2, ACOX1, LTAP1, ZNF84, NLRC5, TRIM63, WBP1L, CHMP4B, SNX13, ARL4C, VPS37C, NPC2, CLTA, DAPK1, NR1I2, ALK, ATP6AP2, LCLAT1, EIF4A2, CKS2, TNNT2, DHX35, FOXRED2, EGLN3, MAPK1, CCDC112, KCNIP2, SLC44A1, CLCN6, CENPP, ST6GAL1, EIF5A2, CADPS, HSPB1, TMEM268, LARP1, SCARB1, FLCN, VPS26C, TMEM51, COPS8, TMEM97, EEIG1, GPRC5A, PMS2, SDR39U1, PKN3, RAB43, ANKRD55, CACUL1, PTPN1, CLCN7, CERK, CEP162, SHLD2, FTH1, ZNF438, FREM2, RHOF, FAAP100, SLC38A8, PSCA, TSC1, ZZZ3, AHNAK, GRIK2, PICK1, HMG20B, KANK1, SLC25A26, ACIN1, DNAJC13, ATXN2, MMP14, ECHDC1, TMEM272, GPM6B, SELENON, GTF2A1, KLHL41, IL1RAP, ATP6V0E1, ULK3, CDADC1, ECI2, AK2, GCNT2, CIMIP1, RGS20, BTBD19, TNFAIP3, GIGYF2, SH3TC2, THAP8, RAB5B, SSH1, DHDH, CRYGC, KCNN2, CD63, SCAMP4, TRPM1, CRB2, VPS26A, SUMF1, SORL1, SBNO2, SUSD1, PPCDC, PRMT2

Column: 41598_2018_37522_MOESM7_ESM.xls-all_overlaps_Annotation_txt-SYMBOL
Caption: Supplement for Figure 1 ChIP overlap annotations
Genes (800): SRRD, FOXC1, GSDMC, YY2, KCNN2, SLC38A8, EIF3B, ZBTB35, NINJ1, LSM3, TRIP6, SPG21, ATP6V1A, GPR31, FMN1, BBS9, UBE4B, SEC63, CABIN1, CATSPERD, IL6R, KDM6B, HSPA9, TUBB4A, CORO1C, DDX54, GDF15, PIK3CD, FTH1, ARL4C, XYLT1, VAT1, ZNF622, RAPGEF6, PRKAR1B, THBS2, CAPN3, ZMIZ2, TSC1, AGPAT3, RAB43, ABCF1, CLTC, SLFN5, UBC, SNX9, CREBRF, SCAMP4, UVSSA, DIDO1, PPFIBP2, TOB1, ANAPC5, RSL1D1, RERE, ETS1, CD22, ZNF512, NEURL2, ZNF648, ADCK1, APBB3, TOM1, SORBS3, EPB41, SH3TC2, RAB3GAP2, FAM222A, DIPK2B, PACSIN2, SBNO2, MICU1, DOLK, GABARAP, CNIH3, OXA1L, ZNF24, ODF1, ZNF839, SLC13A3, PLEKHA7, ESCO2, GAB2, TNFRSF8, PIM3, PRKCB, HECTD1, ABCD1, SNX13, DCTN4, NFATC1, BDH1, PMEL, OSGIN1, ATP6V0D1, ATP6V0B, SLC45A2, CACUL1, ERP29, AMN, UBE2Q1, UBL4B, SOCS5, ST3GAL6, MAFB, PPCS, LTAP1, CYC1, MEF2D, UBL3, TRIM8, GUF1, SLC35B2, PNLIPRP2, SLC9A8, NAPA, FGFBP3, ZC3H11A, SMPD1, DHX35, LHFPL2, UTP20, RRAGB, NLRC5, FAT2, CLXN, TDG, DHDH, OSBPL8, WDR75, FSTL4, NEU3, MAPK1, ZNF579, UCN2, C10orf90, ARPC1B, PKNOX2, CD44, LAMTOR1, CCNT1, SORL1, TSPYL5, DYNC1H1, KANK1, PRDM2, PRMT2, PPP1R37, PTPN1, STAT6, TMED10, REV3L, CUL5, IRF2BP2, ZNF438, GIPC1, PIP4P1, FSCN1, RIPK4, LRRFIP1, ZNF706, FAHD1, TMEM268, DCAF13, SLC19A1, NCK2, VGLL4, IGSF5, GALNS, HES1, HDLBP, TAF1, ATP6V1H, PLXNA1, ST3GAL2, SLC67A1, SPNS1, MBD6, DNAJC13, WDSUB1, CTNND1, ISG20, KLC1, ABCC11, CDH4, TEX26, JARID2, TEAD1, SPSB1, TCF7L1, UQCC1, UPP1, SH3BP2, VPS53, TMEM247, COL11A2, CNPY2, CCDC43, CYTL1, NFIX, THAP8, EYA4, SLC35E4, ACOT11, ACP5, LDB1, EPAS1, BROX, SPIDR, LRATD2, FAM174C, NOP56, IGSF6, SUSD1, IL16, DYM, ZNF703, SUPT16H, UBE2U, PDXK, RAB7A, CDK4, CEP295NL, ZNF507, SLC23A2, ZNF620, ILRUN, ABCB9, RNF220, EWSR1, HIF1A, EIF5A2, HNRNPD, STX4, CSDC2, PPM1H, PKN3, RAB6B, FBXO2, VPS26C, APOLD1, GAS1, ARHGAP20, DNAJC8, BRD4, NDST1, CST5, HSBP1L1, MELTF, SMO, STX7, MORN5, CPEB4, SLC24A5, WBP4, FYB1, GART, PKP4, CEP135, ELFN1, OSBPL1A, TRIM63, BCL2L1, TADA1, ZCCHC14, HPS5, FBXO32, ZNF84, BCL6, QTRT1, MC1R, TNS3, LAMP1, NRXN1, SYT5, BMP10, GZF1, MME, CMAS, SLC6A4, CUTA, MCF2L, FN3K, DHDDS, CIMIP1, LRGUK, RNF144A, M6PR, PARVB, LRMDA, SLC44A3, NANP, PRCD, EXTL3, PIK3R6, GTF2A1, SYN3, F7, ATP6V1C1, ZFP36L1, CBFA2T2, MPV17, SSH1, CYP2U1, IRF2BPL, KIF6, FNDC1, COPS7A, SSU72, NEK2, MS4A14, MINAR1, RANBP9, UBE2D4, NOTUM, SLA, FAM13A, VAC14, LRAT, RPS9, MBP, ST6GALNAC2, MGST2, ZZZ3, DVL2, CDIP1, ABR, RASA2, HMGN2, EXT1, JOSD1, PPCDC, SPATA12, CDADC1, SBNO1, MYO9B, SLC23A3, COLEC11, KLHL12, SIRPA, PREX1, USP48, NFKBIA, SCAMP3, NARS2, EGLN3, CSF3R, TMCC2, NRBP2, COX4I2, TMEM97, WSB1, PSRC1, SLC25A36, ACSL3, PSD2, SIRT1, ACTBL2, PRKCH, GPR84, TAF6L, ALDOA, ADK, ESF1, SLC25A26, ARID5B, MTX3, UQCRC2, ECHDC1, CRYGC, CABLES1, TTYH3, ACOX1, PICALM, STX6, RAB11FIP4, DUS3L, PLEKHO2, LAMA1, KIT, FREM2, ATF4, SLC27A1, TM9SF1, NRN1, SMCR8, VPS26A, PADI2, ARSG, DGKG, DNER, PICK1, TSN, LYZL1, ADAMTS17, EIF4B, UVRAG, MAZ, PPP2R5C, CKS2, DAPK1, FAM167B, TBC1D14, FTCDNL1, APBB2, POLR1A, TMEM272, CPNE5, EPHA5, SEMA6A, TANGO2, VPS37C, LZTS1, ENKUR, HOXC13, HSD17B6, GDAP2, MYRF, TOP1, CAMKK1, PABPN1, C12orf42, FOXP1, REV1, NAGLU, HMG20B, RUNX1, ACP7, TNFRSF14, SLC44A1, STPG4, ANKRD11, COL4A1, LUC7L, LAGE3, LYRM9, C1D, AK2, RASSF3, SLC7A5, TNPO2, AFF4, ADGRF1, C1orf115, TBK1, KDM4B, RNF13, MFSD8, ITPKB, MLN, NAMPT, RMND1, GPR6, CCN5, ARFGEF2, TNFAIP3, EEIG1, PODXL2, NIPAL3, IRF9, ATF7IP, HACL2, NDE1, RFX4, CLCN6, CRB2, ANKRD55, HBP1, UBASH3B, CD63, WDR1, SUN5, KCNAB2, PKHD1, FOSL2, ACIN1, COPS8, BLOC1S6, RAPGEF2, DOHH, CGGBP1, USP9X, COLGALT2, SUMF1, PDE8A, XYLB, CDC7, DDX10, ZBTB40, CTIF, ALDH1L1, HNRNPF, SLC16A10, PIKFYVE, HDGFL1, TMEM51, KAT6A, FAAP100, AKAP11, SPATA2, ATP6AP2, HPS1, RAPH1, XKR9, HEXB, BLOC1S3, THEM4, SPAG9, GPR137B, SNX18, CELF5, NR1I2, OR7A5, DGLUCY, NF1, KCNA2, C19orf44, RUNX3, DEPDC5, EME1, ALK, N4BP1, PPP1R36, SSR3, MAD1L1, ERP27, LCLAT1, SERPINE2, RTTN, SCARB1, PMS2, TBC1D16, NEU1, GNS, PSMG4, MRPL40, TEX44, CADPS, RAB5B, KDM4C, NEK6, ADGRG1, PLEKHG3, LARP1, ARPC5, EPC1, ZNF549, NABP1, MCRIP1, MCCC1, MITF, SLC22A16, LMNA, CHN2, PLA2G1B, SEC23IP, CLIC4, TCFL5, RMI2, MRPS25, PERM1, TIMP2, KLHL22, MRPS15, NUDCD3, MREG, RGS20, GFOD1, CERS4, PHGDH, PDZD2, TBC1D22A, GPM6B, OSBPL5, STKLD1, CEP162, KIAA0930, SRSF7, IL1RAP, SLMAP, RDH10, CCDC112, SULF1, PPT1, FDX2, CSNK1D, C21orf91, LARGE1, AKAP10, RHOF, RTP5, NR4A3, NBN, EFHB, MED15, UROS, HRH4, AHNAK, ASPSCR1, MSI2, NAGK, HSPB1, CDC25B, DDX55, SLC1A4, ACSBG2, PPARGC1A, MAX, CLCN7, GOLGA7B, CDYL, BCAS3, GSTO1, NEDD4L, CTNNB1, RAD54L2, PATL1, CLMN, RASA3, DNPH1, MMS19, POLE4, FLCN, STT3B, VPS33A, GRIK2, UQCC6, ODAD3, ULK3, RNF223, CDK20, MGA, PET117, COA7, KAZN, CENPP, PIP4K2A, SPTBN1, NCOR2, TMCC3, RAD9A, DYRK1A, SREK1, NPHP4, SMIM24, GCNT2, PRCP, FBXW11, GTF2B, IER3, SNRPC, ZBTB1, FAM76A, DAAM2, RRAGC, ECI2, ADAMTS14, AHCYL2, SLC6A15, PXN, ZFPM2, PLXNA2, KREMEN2, SLC36A1, KCNIP2, ARL14EP, TSLIG1, GIGYF2, SHLD2, KREMEN1, SLC11A2, JAML, MED27, MTUS1, HMOX1, SLC33A1, MMP14, C19orf47, OPN5, RPTOR, LRRC58, GRB10, HAGH, SSPN, HEATR1, PDIK1L, TIMP3, TREX2, EIF4A2, RIMOC1, C6orf118, LGALS3, PSCA, HSD17B14, WFDC1, CHMP4B, CALR, NSMCE2, TACC1, AGBL1, DAAM1, KAT5, ALX1, SNN, TBC1D17, GLA, SDR39U1, FAF1, SELENON, PDE12, ARAP1, CDCA4, WIPI1, ZNRF2, LDLRAP1, SLC2A12, FOXRED2, TSKU, ANAPC16, EIPR1, ZNF292, SEPHS2, UPK3A, PWP1, ATF1, ABLIM1, PLA2G6, VTCN1, HCN2, FAM229A, SLC25A13, ATXN2, GRN, ZNF644, DENND4B, POLR3C, DIPK1C, ABCA4, IGFBP3, KATNIP, ATP6V0E1, KLHL41, CLTA, MYO10, KLHDC4, HEXA, ST6GAL1, C1GALT1, IRF4, UBR2, ABCA1, RGS12, ANK2, UBAP2, ADCY2, SNX5, RNF146, SPC24, GALNT15, SMAD4, SRBD1, CEP250, AGAP1, STXBP1, GPRC5A, FAM53B, CD300LB, CCND1, MGAT5B, BDKRB2, PPP1R3E, PHLPP1, EMC2, GOLGA4, EGFR, ACAD9, ATP6V1G1, HUS1, KCNIP3, DIP2C, TNNT2, BTBD19, LIN54, NTMT1, USP32, ANKLE2, TRPM1, ELAVL3, APEX1, CERK, MLANA, ARRDC2, WBP1L, DRD3, ASAH1, GLYR1, DDB1, NPC2, CA14, BAX

Column: 41598_2018_37522_MOESM4_ESM.xlsx-Vacuolar_membrane-GREAT_version_3_0_0
Caption: Supplement for Figure 1 COLO829 ChIP
Genes (103): RAB12, CD1D, AHNAK, GNB4, ENPP1, RPS27A, STX17, GNAI1, AP1G1, SORT1, ATP6V1H, AP1S3, ATP6V1G3, LNPEP, ATP6V1E1, GABARAP, GLMP, BLOC1S1, CCZ1B, LAPTM5, AP1S2, AP1S1, OSTM1, ATP6V1C1, STX8, TECPR1, ATP6V1G1, WDR11, MAP1LC3B2, ZFYVE26, CLCN6, RRAGB, SLC17A5, ATP6V1B2, AP5S1, EVA1A, RRAGA, SCARB2, CD68, CUBN, TMEM192, ATP6V0A4, PLD1, RNF13, SCARB1, RDH14, ARL8B, GNB2, VPS35, COL6A1, HGSNAT, HLA-DPA1, MAP1LC3B, UBC, SBF2, SLC3A1, CP, DPP4, CLCN7, SPG11, DAB2, RNF152, RPTOR, ATP13A2, AP3B1, LAMP3, PSAP, OSBPL1A, M6PR, ECE1, CTNS, VPS41, RAB7A, PSEN2, SLC11A2, CD164, MFSD12, DNAJC13, SLC30A2, WIPI1, DEPDC5, RAB14, PIP4P1, TPCN2, STARD3NL, LITAF, MMD, ARRB1, LAMP2, SLC48A1, ATP6V1D, ATP6V1A, SPNS1, HOOK1, SLC49A4, RAB2A, LAMP1, GPR137B, LAMTOR1, NEU1, CD63, TMEM59, PIP4P2

Column: 41598_2018_37522_MOESM4_ESM.xlsx-Lysosomal_membrane-GREAT_version_3_0_0
Caption: Supplement for Figure 1 COLO829 ChIP
Genes (94): M6PR, WDR11, DNAJC13, ATP6V1A, CTNS, ATP6V1E1, RDH14, ATP6V1B2, SPNS1, AP5S1, SCARB1, DAB2, SLC48A1, CD164, UBC, TMEM192, RAB7A, ARRB1, TMEM59, RAB12, HGSNAT, DEPDC5, SLC11A2, ATP6V1D, MFSD12, CD68, ZFYVE26, RPS27A, LAMTOR1, AP3B1, ECE1, RPTOR, SCARB2, LAPTM5, CUBN, AP1G1, CCZ1B, ATP6V1C1, LAMP1, ATP13A2, CLCN6, BLOC1S1, AP1S3, LAMP3, ATP6V1G1, GNB2, SORT1, DPP4, ARL8B, RAB2A, GNAI1, TECPR1, STX8, AP1S1, PIP4P1, OSBPL1A, SLC30A2, GPR137B, PIP4P2, GNB4, RRAGB, SLC17A5, AP1S2, CLCN7, LITAF, PLD1, ENPP1, ATP6V1H, RNF152, CP, OSTM1, PSEN2, CD63, LAMP2, RRAGA, RNF13, VPS35, PSAP, STARD3NL, GLMP, SLC49A4, NEU1, SPG11, TPCN2, LNPEP, ATP6V0A4, HLA-DPA1, VPS41, RAB14, EVA1A, AHNAK, CD1D, MMD, COL6A1

Column: 41598_2018_37522_MOESM4_ESM.xlsx-Melanosome-GREAT_version_3_0_0
Caption: Supplement for Figure 1 COLO829 ChIP
Genes (45): GPNMB, RAN, PMEL, CALU, ATP6V1B2, MYO5A, TYRP1, MYRIP, TMED10, CLTC, ATP1A1, SYTL2, MMP14, ERP29, CNP, SLC1A4, MLPH, RAB27A, GNA13, CTSB, TYR, RAB7A, TRPV2, SLC24A5, SND1, RAB17, DCT, SDCBP, RAB5B, DTNBP1, SYPL1, RAB38, LAMP1, CAPG, SLC3A2, SERPINF1, TPP1, MYH11, HSP90AA1, YWHAZ, RAB2A, HSP90B1, MLANA, RAB5A, STOM

Column: 41598_2018_37522_MOESM3_ESM.xlsx-Vacuolar_membrane_txt-GREAT_version_3_0_0
Caption: Supplement for Figure 1 501Mel ChIP
Genes (69): VASN, RAB14, VPS35, SLC66A1, UBB, ARL8B, SCARB1, HOOK2, GNB2, GBA1, RNF13, CUBN, SLC17A5, LITAF, CTNS, AP5B1, AHNAK, LAPTM5, VPS33A, ATG16L1, CLCN7, VPS11, PGAP6, OSTM1, CD1D, TPCN2, SPNS1, MAP1LC3B, MFSD12, AP1S1, RAB5C, EVA1A, PLEKHF1, UBC, TMBIM1, AP5S1, ATP6V1B2, GPR137B, CLCN6, SBF2, ZNRF2, WIPI1, PLD1, PIP4P2, MEAK7, PSAP, M6PR, RAB7A, HLA-DOA, OSBPL1A, RPTOR, ATP6V0A1, RAB12, HOOK1, TPCN1, ECE1, MFSD8, SLC30A2, PSEN2, TMEM138, LAMTOR1, SLC36A1, BLOC1S1, LAMTOR2, CD164, CD63, ATP11A, NPC1, HLA-DPA1

Column: 41598_2018_37522_MOESM3_ESM.xlsx-Lysosomal_membrane-GREAT_version_3_0_0
Caption: Supplement for Figure 1 501Mel ChIP
Genes (61): MEAK7, TPCN2, LAPTM5, RAB5C, UBC, SLC17A5, ATP6V1B2, ARL8B, PLEKHF1, CTNS, SPNS1, NPC1, RAB12, VPS11, AP1S1, MFSD12, VPS35, SLC30A2, GNB2, ATP11A, OSBPL1A, RAB7A, M6PR, CLCN7, ZNRF2, AP5B1, EVA1A, RPTOR, LITAF, PGAP6, PSAP, GPR137B, LAMTOR2, CLCN6, UBB, CD164, TMBIM1, CUBN, GBA1, AHNAK, CD1D, ECE1, SLC36A1, SCARB1, MFSD8, RAB14, VASN, HLA-DPA1, RNF13, AP5S1, BLOC1S1, SLC66A1, HLA-DOA, PSEN2, PLD1, TPCN1, LAMTOR1, CD63, VPS33A, OSTM1, PIP4P2

Column: 41598_2018_37522_MOESM3_ESM.xlsx-Vacuolar_part-GREAT_version_3_0_0
Caption: Supplement for Figure 1 501Mel ChIP
Genes (84): OSTM1, CTSD, M6PR, VPS35, ATP11A, RNF13, MAP1LC3B, GPC1, LITAF, NPC1, MFSD8, HOOK1, BCAN, LAMTOR1, TMBIM1, SPNS1, CTNS, TPCN1, TMEM138, RAB12, UBB, PGAP6, RAB5C, ATP6V1B2, PIP4P2, CSPG4, GNB2, HEXA, PLEKHF1, RAB7A, CUBN, AP5B1, VPS33A, AHNAK, PSEN2, PLD1, LAPTM5, ECE1, AGRN, RAB14, SLC17A5, MFSD12, SDC4, CD164, CTSB, HEXB, SLC66A1, CD63, MEAK7, ASAH1, HLA-DOA, VPS11, SBF2, SMPD1, NAGLU, SLC30A2, CD1D, PSAP, CLCN6, SDC3, HOOK2, WIPI1, ATG16L1, AP1S1, SCARB1, SLC36A1, AP5S1, ARL8B, UBC, ACAN, GPR137B, CLCN7, RPTOR, GBA1, ZNRF2, EVA1A, HLA-DPA1, VASN, BLOC1S1, TPCN2, OSBPL1A, ATP6V0A1, LAMTOR2, CTSA

Column: 41598_2018_37522_MOESM3_ESM.xlsx-Lysosome-GREAT_version_3_0_0
Caption: Supplement for Figure 1 501Mel ChIP
Genes (96): CD1D, SLC17A5, CLCN6, RAB5C, CTSB, HLA-DOA, RAB7A, PLD1, GPR137B, UVRAG, SMPD1, EVA1A, RNF13, PGAP6, GNB2, GBA1, PSAP, AP1S1, DNASE2, UBC, PLEKHF1, CTSA, SDC4, ASAH1, CLCN7, GPC1, MFSD12, NPPA, ADRB2, BCAN, ECE1, PIP4P2, VASN, UBB, KCNQ1, STX3, SQSTM1, TPCN1, TPCN2, RAB14, AP5B1, ACAN, FNBP1, UNC93B1, MEAK7, LAMTOR2, OSTM1, OSBPL1A, VPS11, SCARB1, CTNS, CTSZ, NPC1, TNFAIP3, ARL8B, ZNRF2, LITAF, RAB12, ATP6V1B2, BLOC1S1, SDC3, CD164, LAMTOR5, SPNS1, HEXA, CD63, TMBIM1, SLC66A1, AP5S1, RUBCN, ANKRD27, ADA, HLA-DPA1, HEXB, LAPTM5, NAGLU, MFSD8, ATP11A, AHNAK, CSPG4, SLC30A2, AGRN, M6PR, LAMTOR1, PSEN2, VPS35, SRC, ACP5, CUBN, SLC36A1, CD34, PSAPL1, RPTOR, KCNE1, VPS33A, CTSD

Column: 41598_2018_37522_MOESM3_ESM.xlsx-Melanosome-GREAT_version_3_0_0
Caption: Supplement for Figure 1 501Mel ChIP
Genes (37): CLTC, MLPH, STOM, TYRP1, AHCY, RAB5C, YWHAZ, RAB35, BSG, RAB5B, SLC3A2, CANX, ATP6V0A1, RAB17, SYTL2, CTSB, SYPL1, SDCBP, SERPINF1, MYRIP, PMEL, TRPV2, RAN, SLC1A4, CTSD, RAB7A, HSP90AA1, TMED10, GANAB, PRDX1, SLC24A5, ATP1A1, ATP6V1B2, SYNGR1, MYH11, MMP14, SLC2A1

Column: 41598_2018_37522_MOESM3_ESM.xlsx-Mithocondrial_membrane-GREAT_version_3_0_0
Caption: Supplement for Figure 1 501Mel ChIP
Genes (30): TOMM34, LPIN1, HK1, BCL2L1, AGPAT5, USP30, RNF185, MLXIP, TOMM7, SLC44A1, BID, BNIP3L, VAT1, BMF, ACSL1, CISD2, SNN, CPT1A, BCL2L11, MFN2, BBC3, BAX, TOMM20, SOX10, OPA1, TSPO, CYB5B, MTX1, SPART, AKAP1

Column: 41598_2018_37522_MOESM3_ESM.xlsx-Caveola-GREAT_version_3_0_0
Caption: Supplement for Figure 1 501Mel ChIP
Genes (22): LRP8, EFNA5, FLOT2, ATP1A1, AKAP6, PTGIS, SLC2A1, HMOX1, TSC2, CAV2, PTCH1, MAPK1, SPRED1, KCNA5, PACSIN2, IGF1R, SRC, HTR2A, BMPR2, SCARB1, SMO, DLC1

Column: 41598_2018_37522_MOESM2_ESM.xlsx-Sheet1-Melanosome_132_genes
Caption: Supplementary Genelist
Genes (131): ATP6V1G2, LYST, CALU, KIF13A, HSP90B1, ATP6V0A1, AHCY, YWHAB, TMEM33, CTNS, FASN, YWHAE, STOM, OCA2, RAB5A, HSPA8, DNAJC5, SNAPIN, BBS4, RAB38, BLOC1S4, MREG, SYTL1, BLOC1S5, SLC1A4, GANAB, SYPL1, BBS5, RAB27A, DCTN1, TH, HSP90AB1, MYO5A, SLC1A5, TYRP1, ITGB3, BSG, GNA13, ANXA6, ITGB1, RAC1, PMEL, SEC22B, ATP6V1B2, SYNGR1, MAP2K1, ATP1A1, GCHFR, VPS33A, TMED10, FLOT1, CTSB, DTNBP1, P4HB, RAB17, RAB1A, GPNMB, LAMP1, DCTN2, ASIP, GGH, PDIA4, BLOC1S1, MYO7A, AP1G1, CTSD, RAN, NCSTN, SLC24A5, HSP90AA1, TRPV2, RAB5B, SLC3A2, MMP14, AP3B1, ERP29, RPN1, RAB7A, NAP1L1, RAB32, SND1, CCT4, BLOC1S3, MKKS, BLOC1S2, RAB2A, GPR143, BBS7, ANXA2, SDCBP, RAB11B, RAB25, ANKRD27, AP3D1, MYH11, HSPA5, PPIB, CNP, DCT, VPS33B, RAB5C, PRDX1, BBS2, AP1M1, CLTC, ARL6, CANX, SLC45A2, RAB29, RAB11A, SLC2A1, MLANA, SERPINF1, HPS4, ATP1B3, ANXA11, PDIA3, CD63, RAB27B, YWHAZ, RAB35, PDIA6, CAPG, TYR, MYRIP, SHROOM2, SYTL2, PDCD6IP, TFRC, TPP1, BLOC1S6

Column: 41598_2018_37522_MOESM2_ESM.xlsx-Sheet1-LysoAuto_135_genes
Caption: Supplementary Genelist
Genes (134): HEXB, CREG1, ATP6V1B2, GABARAPL2, MAP1LC3B, AGA, ATP6V0A2, ATG5, CLN3, NEU1, ATG16L1, NAGA, ATG9A, PIK3C3, ARSA, ATP6V0B, SLC2A8, HPS1, SLC36A1, CTSK, SGSH, DNASE2, ATP6V0E2, CTSO, SQSTM1, GLB1L, VPS8, GNS, LAMTOR2, ATG4A, GABARAP, ANPEP, CD63, PIP4P2, ATP6V1E1, CLCN6, ATP6V0A4, ATG7, ATP6V1G2, CTSE, ATP13A2, ATP6V1B1, LAMP1, ATG4D, GM2A, ATP6V1G1, CTSH, ATP6V1F, ATG4B, CTSW, SCARB2, GALC, LAMP2, ATG2A, NPC2, CTSZ, ATP6V1G3, ULK2, LAMTOR1, CLCN7, LAPTM4B, HEXA, NAGLU, CTSF, MCOLN1, ATP6V1A, ASAH1, MAP1LC3B2, PIK3CG, UVRAG, ATP6V1H, CTNS, VPS33A, CTSA, ATP6V1C2, CTSC, ATG16L2, VAMP1, ARSB, TMEM63A, GBA1, SNCA, ATG13, CTSS, CTSV, ULK1, ATG2B, BECN1, SMPD1, ATP6V0D2, PPT1, ATP6V0E1, ATP6V0D1, VPS11, SLC11A2, CTSL, TMEM175, CLCN5, IDS, SLC44A2, MANBA, ATP6V0A1, SLC29A3, ATP6V0C, LIPA, MAP1LC3A, GAA, ATG3, CTSD, ATP6V1C1, ATG14, ATG10, ATP6V1D, PSAP, DPP4, FUCA1, SLC26A11, ATG9B, DPP7, GABARAPL1, SLC17A5, ATG12, CTSB, SLC12A4, HGSNAT, HPS4, ATP6V1E2, TPP1, VPS18, NPC1, ARL8B, WIPI1, ATG4C, CTSG

Column: 41598_2018_37522_MOESM6_ESM.xlsx-Vacuolar_part-GREAT_version_3_0_0
Caption: Supplement for Figure 1 ChIP overlap
Genes (61): ATP6V1C1, CCZ1B, GABARAP, GALNS, GDAP2, UBC, CTSA, PSAP, SPNS1, ZNRF2, M6PR, ATP6V1B2, AP5S1, ACAN, WIPI1, ARL8B, LAMTOR1, SCARB1, GNS, LAMP1, HLA-DPA1, HEXA, ATP6V0D1, MFSD12, TPCN2, GLA, GPR137B, VPS33A, PIP4P1, DNAJC13, CLCN6, HEXB, OSTM1, GBA1, CLCN7, RNF13, TMEM138, SMPD1, SLC36A1, CD63, ATP6V1H, DEPDC5, NAGLU, RPTOR, SLC11A2, AHNAK, LITAF, CSPG4, ATP6V1G1, OSBPL1A, SBF2, ATP6V0B, RAB7A, ATP6V1A, RAB12, MAP1LC3B, ASAH1, MFSD8, NEU1, RRAGB, STX7

Column: 41598_2018_37522_MOESM6_ESM.xlsx-Vacuole-GREAT_version_3_0_0
Caption: Supplement for Figure 1 ChIP overlap
Genes (79): GABARAP, RAB7A, OSBPL1A, DNAJC13, UBC, PRCP, TBC1D14, VPS33A, CSPG4, MFSD8, RPTOR, CLCN6, ADA, GDAP2, AHNAK, PSAP, SPNS1, SLC36A1, TTC3, HPS1, TNFAIP3, NPC2, CD34, RRAGB, TPCN2, ADRB2, OSTM1, ASAH1, ZNRF2, CD63, NEU1, GBA1, ATP6V1B2, PRF1, MFSD12, CCZ1B, LAMTOR5, ATP6V0D1, HLA-DPA1, LAMP1, TMEM138, STX4, HEXB, PIP4P1, SBF2, ATP6V1G1, HEXA, ACAN, AP5S1, ACP5, UVRAG, NAGLU, ATP6V1A, DEPDC5, RNF13, CLCN7, CTSA, GNS, PPT1, RAB12, SCARB1, ATP6V1C1, MAP1LC3B, ATP6V0B, ARL8B, TMEM97, ATP6V1H, GPR137B, WIPI1, GALNS, LAMTOR1, SLC11A2, SMPD1, GLA, M6PR, RRAGC, LITAF, STX7, HPS4

Column: 41598_2018_37522_MOESM6_ESM.xlsx-Vacuolar_membrane-GREAT_version_3_0_0
Caption: Supplement for Figure 1 ChIP overlap
Genes (50): SBF2, GPR137B, RRAGB, HLA-DPA1, MAP1LC3B, OSTM1, ATP6V1B2, TMEM138, AHNAK, ATP6V1G1, CLCN6, CD63, LITAF, ATP6V0D1, ATP6V1C1, RAB12, RNF13, ATP6V1A, SPNS1, M6PR, GBA1, DEPDC5, ZNRF2, SCARB1, STX7, DNAJC13, GABARAP, GDAP2, MFSD12, WIPI1, VPS33A, UBC, ATP6V0B, SLC11A2, PIP4P1, LAMTOR1, MFSD8, ARL8B, NEU1, CCZ1B, RAB7A, CLCN7, SLC36A1, LAMP1, AP5S1, TPCN2, PSAP, ATP6V1H, RPTOR, OSBPL1A

Column: 41598_2018_37522_MOESM6_ESM.xlsx-Lysosome-GREAT_version_3_0_0
Caption: Supplement for Figure 1 ChIP overlap
Genes (71): GDAP2, ADA, DEPDC5, M6PR, ACP5, NEU1, ADRB2, NAGLU, PRF1, GABARAP, PPT1, LAMTOR5, RAB7A, PRCP, CSPG4, OSTM1, GLA, ATP6V1H, TPCN2, RNF13, UVRAG, UBC, DNAJC13, TMEM97, ACAN, ATP6V1A, CD63, SMPD1, GBA1, PIP4P1, ATP6V0D1, RPTOR, CD34, ATP6V1C1, RRAGB, ARL8B, HPS4, TNFAIP3, AHNAK, RRAGC, GNS, RAB12, PSAP, LAMTOR1, HEXA, CLCN6, AP5S1, CLCN7, CTSA, ZNRF2, GALNS, SLC36A1, VPS33A, MFSD8, SLC11A2, LAMP1, SPNS1, HLA-DPA1, GPR137B, ATP6V1B2, OSBPL1A, CCZ1B, SCARB1, LITAF, HPS1, STX7, ATP6V1G1, NPC2, ASAH1, HEXB, MFSD12

Column: 41598_2018_37522_MOESM6_ESM.xlsx-Lysosomal_membrane-GREAT_version_3_0_0
Caption: Supplement for Figure 1 ChIP overlap
Genes (44): PSAP, ATP6V1G1, ZNRF2, GDAP2, AHNAK, LAMP1, LITAF, M6PR, TPCN2, VPS33A, AP5S1, ATP6V1A, STX7, ARL8B, RAB7A, CLCN7, ATP6V0D1, GBA1, CCZ1B, RRAGB, SLC11A2, ATP6V1C1, LAMTOR1, PIP4P1, NEU1, HLA-DPA1, MFSD12, ATP6V1H, CLCN6, SLC36A1, OSTM1, SPNS1, CD63, OSBPL1A, RPTOR, RNF13, SCARB1, DEPDC5, GPR137B, MFSD8, UBC, RAB12, DNAJC13, ATP6V1B2

Column: 41598_2018_37522_MOESM6_ESM.xlsx-Melanosome-GREAT_version_3_0_0
Caption: Supplement for Figure 1 ChIP overlap
Genes (21): SLC1A4, TMED10, MLANA, RAB5B, LAMP1, HPS4, DTNBP1, SLC45A2, YWHAZ, SLC24A5, SLC2A1, CLTC, ATP6V1B2, PMEL, RAB7A, MYH11, ERP29, RAB5A, ATP1A1, GNA13, MMP14

Column: 41598_2018_37522_MOESM6_ESM.xlsx-Histone_acetyltransferase_compl-GREAT_version_3_0_0
Caption: Supplement for Figure 1 ChIP overlap
Genes (14): POLE4, UBAP2L, EPC1, KAT6A, TADA1, TAF4, KAT6B, ZZZ3, TADA2B, KAT5, ACTB, EP300, TAF6L, BRD1

Column: 41598_2018_37522_MOESM6_ESM.xlsx-Late_endosome_membrane-GREAT_version_3_0_0
Caption: Supplement for Figure 1 ChIP overlap
Genes (18): LAMTOR5, AP5S1, PIP4P1, FIG4, SLC11A2, CHMP4B, VPS37B, PMEL, CHMP6, VAC14, CD63, CHMP4A, VPS37C, ARL8B, PIKFYVE, RNF13, VPS33A, LAMTOR1

Column: 41598_2018_37522_MOESM6_ESM.xlsx-BLOC_complex-GREAT_version_3_0_0
Caption: Supplement for Figure 1 ChIP overlap
Genes (8): STX12, HPS5, HPS4, BLOC1S6, HPS6, DTNBP1, HPS1, BLOC1S3

Column: 41598_2018_37522_MOESM6_ESM.xlsx-Proton_transporting_vATPases-GREAT_version_3_0_0
Caption: Supplement for Figure 1 ChIP overlap
Genes (9): ATP6V1C1, ATP6V1B2, ATP6V1A, STX12, ATP6V0E1, ATP6V1H, ATP6V0D1, ATP6V0B, ATP6V1G1

Column: 41598_2018_37522_MOESM6_ESM.xlsx-Late_endosome-GREAT_version_3_0_0
Caption: Supplement for Figure 1 ChIP overlap
Genes (27): MAPK1, CD63, UVRAG, PIP4P1, PIKFYVE, RNF13, LAMTOR1, CHMP4A, LAMP1, CHMP4B, RAB7A, FIG4, DDIT3, AP5S1, VPS37C, OSBPL1A, LRAT, VPS37B, RAPGEF2, VPS33A, SLC11A2, VAC14, ARL8B, CHMP6, M6PR, PMEL, LAMTOR5

Column: 41598_2018_37522_MOESM5_ESM.xlsx-Vacuolar_membrane-GREAT_version_3_0_0
Caption: Supplement for Figure 1 Melanocyte ChIP
Genes (103): RAB12, RNF13, RAB2A, MFSD12, UBC, WIPI1, VPS33A, MAP1LC3C, VPS4B, ATP6V0D1, SLC66A1, CD164, SLC49A4, ATP6V1E1, HOOK2, SLC15A4, EVA1A, RAB14, CD63, VPS18, AP5M1, MAP1LC3B2, TMBIM1, LITAF, ELAPOR1, STARD3NL, CLCN7, TMEM192, AP1S1, DNAJC13, CLCN6, SCARB1, VPS41, MTMR2, SBF2, LAMP1, PLEKHF1, ATG16L1, DEPDC5, SPNS1, AHNAK, LAMP2, GABARAP, VPS11, TPCN2, AP5S1, PNPLA7, MFSD8, SLC48A1, STX8, LAMTOR1, STK11IP, ATP6V0B, CD74, GNB1, NPC1, UBA52, OSTM1, CD68, ATP6V1B2, SPG11, LAPTM5, GPR137B, ARL8B, ABCA2, MCOLN1, SLC11A2, M6PR, TPCN1, GNB2, OSBPL1A, PSAP, MAP1LC3B, ATP6V0A1, PSEN2, ATP6V1G1, PIP4P2, SLC30A2, DAB2, CYB561A3, VASN, GNAQ, ARRB1, ATP6V1C1, CLN5, HLA-DPA1, AP2M1, WDR11, NEU1, PLD1, TMEM138, RMC1, RPTOR, CTNS, LNPEP, AP1S3, OCA2, PIP4P1, RAB7A, STX7, MEAK7, GPR143, RRAGB

Column: 41598_2018_37522_MOESM5_ESM.xlsx-Lysosomal_membrane-GREAT_version_3_0_0
Caption: Supplement for Figure 1 Melanocyte ChIP
Genes (90): ARRB1, RAB7A, LITAF, CLCN6, RNF13, PLD1, DEPDC5, RMC1, SLC49A4, OSBPL1A, TPCN2, SLC66A1, MFSD12, EVA1A, VPS41, WDR11, CD68, TMBIM1, AP1S1, DNAJC13, SLC15A4, ABCA2, CD63, MCOLN1, CYB561A3, GNAQ, RAB2A, VPS18, PLEKHF1, RAB12, SLC48A1, NEU1, PIP4P1, VPS11, NPC1, ARL8B, LAMP2, PNPLA7, STX8, ELAPOR1, CD164, OCA2, DAB2, STK11IP, AHNAK, M6PR, LNPEP, PSAP, RPTOR, SPNS1, CD74, OSTM1, STX7, GNB2, CTNS, VASN, AP5S1, ATP6V1G1, MFSD8, AP2M1, GNB1, SCARB1, UBC, VPS33A, GPR143, LAPTM5, SPG11, ATP6V1C1, AP5M1, TPCN1, ATP6V1E1, RAB14, UBA52, ATP6V0D1, SLC11A2, CLCN7, LAMTOR1, MEAK7, ATP6V1B2, GPR137B, RRAGB, LAMP1, HLA-DPA1, CLN5, PIP4P2, PSEN2, AP1S3, SLC30A2, TMEM192, STARD3NL

Column: 41598_2018_37522_MOESM5_ESM.xlsx-Melanosome-GREAT_version_3_0_0
Caption: Supplement for Figure 1 Melanocyte ChIP
Genes (45): RAB17, P4HB, RAB35, MYO5A, TFRC, CTSB, DCT, MMP14, YWHAZ, SLC1A4, SYPL1, RAN, PDCD6IP, MLANA, MLPH, ATP6V0A1, AHCY, CAPG, PDIA4, SLC45A2, RAB38, TPP1, MYRIP, GPR143, CTSD, RAB5A, LAMP1, RAB5B, RAB2A, PMEL, ERP29, ATP1A1, SYTL2, CLTC, RAB7A, OCA2, ATP6V1B2, DTNBP1, GNA13, SLC24A5, TMED10, SLC3A2, TRPV2, HPS4, STOM

Column: 41598_2018_37522_MOESM5_ESM.xlsx-Myelin_sheath-GREAT_version_3_0_0
Caption: Supplement for Figure 1 Melanocyte ChIP
Genes (16): TUBB4A, DLG1, CD59, PLLP, ATP1A3, SCRIB, ITPR3, PMP22, BCL2, MAG, PTEN, MBP, CDH1, GJC3, PRKCZ, STX4
